Paper: PMC9406473
Source: Rummagene, which extracts columns of genes from supplementary tables. Genes are given as human symbols even where the study used another organism, and not in the table's order.

Column: children-09-01152.nxml--Subject_No; children-09-01152.nxml--Subjects
Caption: evaluation (EV2) was conducted after 6 months, and the raw data are presented in **Table 4**  Data collected from subjects at the final assessment (EV2)S1S2S3S4S5S6S7S8S9S10S11S12S13S14S15S16S17S18S19S20S21S22S23S24S25S26S27S28
Genes (16): RPS24, RPS20, RPS26, RPS13, RPS5, RPS27, RPS23, RPS17, RPS21, PSMD1, RPS19, RPS15, RPS18, RPS28, RPS16, RPS25
